Gene lists read by software from the paper's tables and supplementary files (Rummagene). Names were converted to human gene symbols, whatever the organism studied; row order is not kept.

Genes (13): ADAT1, CNTNAP3, FMNL1, INS-IGF2, L3HYPDH, NOTCH3, PCDHGB6, PPP1CB, RNF144A, RPL28, SLC29A4, SPNS3, TAOK1
Column: aids-37-477-s001.docx-8-Nearest_Gene
Caption: Supplemental Digital Content

Paper: PMC9894159
